Paper: PMC2954273
Source: Rummagene, which extracts columns of genes from supplementary tables. Genes are given as human symbols even where the study used another organism, and not in the table's order.

Column: v1.xml-Table_1-Gene_symbols
Genes (17): TNFRSF10B CDK2 ATM MDM2 TERT S100A4 RB1 CASP8 BAX TP53 BAD TNFRSF1A BCL2 CHEK2 GZMA E2F1 BCL2L1

Column: v1.xml-Table_2-Function
Genes (7): MYC SNCG ETS2 JUN FOS MAP2K1 ERBB2

Column: v1.xml-Table_2-Gene_symbols
Genes (23): NME4 MCAM IGF1 AKT1 TWIST1 MTA2 ITGB1 MMP2 HTATIP2 CXCL8 ITGA4 ITGB3 PNN TIMP3 MTSS1 TNF ANGPT2 ITGA1 MTA1 ANGPT1 ITGAV MMP1 MMP9
